Paper: PMC9880292
Gene lists read by software from the paper's tables and supplementary files (Rummagene). Names were converted to human gene symbols, whatever the organism studied; row order is not kept.

Column: DataSheet_1.docx-0-Gene_Symbol
Caption: genes with the relevance score ≥ 7 were downloaded from the GeneCards database(https://www.genecards.org) ( **Supplementary Table 1**)  Click here for additional data file
Genes (443): ABCA1 ABCC2 ABCC3 ABCC8 ABCG2 ACACA ACAD8 ACO2 ACTG1 ACTN4 ADAM10 ADH1A ADRB1 ADRB3 ADSL AGRN AHR AKAP9 ALDH3A2 ALDH3B1 ALOX15 ANXA11 APC AQP1 AQP4 AREG ARNT ASL ASPA ATG5 ATP5PD ATR ATXN1 AURKA AVP B2M BACH1 BACH2 BBC3 BCL2A1 BCL6 BCR BDKRB2 BGLAP BLK BLOC1S1 BMP4 BRAF BRCA2 BSG C3 C5 C5AR1 CACNA1A CACNA2D1 CALB2 CAMK2G CAMK4 CAMKK2 CANX CAPN2 CAPN3 CASP4 CCK CCL11 CCNB1 CCNF CCR5 CCR7 CD274 CD28 CD34 CD38 CD46 CD55 CD69 CD86 CDC25C CDH2 CDH5 CDK6 CDKN2B CFAP410 CFI CHCHD2 CHEK1 CHGA CHMP2B CIITA CLIC1 COX15 CPQ CR1 CTSG CTTN CUL1 CUL3 CX3CR1 CXCL16 CXCL2 CXCR1 CYB5A CYP11A1 CYP17A1 CYP19A1 CYP20A1 CYP21A2 CYP2C8 CYP3A5 CYP4F2 DAXX DDAH1 DDC DECR1 DEPDC5 DGKQ DHFR DIABLO DMPK DNAJC13 DNM2 DSP DUOX1 DUSP19 DYNC1H1 DYRK1A DYSF EDNRB EEF2 EIF2AK4 ELAVL1 ENC1 ENDOG EPHA4 EPHX2 ERCC8 ERO1A ESR2 EZH2 FAAH FABP1 FADD FAM120A FANCD2 FASN FCGR3A FECH FGF7 FH FIG4 FIS1 FKBP1B FMO2 FMO4 FMR1 FOXJ1 FOXO4 FRZB FTH1 FTL FYN GAA GADD45A GADD45B GADD45G GAL GDF15 GFER GH1 GIGYF2 GLA GLS GLT8D1 GPX5 GPX8 GRIN1 GRIN2A GRM1 GSN GSTM4 GSTM5 GZMB H2BC21 H3C14 HAMP HAO1 HBEGF HDAC2 HDAC9 HERPUD1 HK1 HK2 HLA-A HNF1A HPRT1 HPSE HPX HRH1 HRH2 HSPA14 HSPA6 HSPG2 HYOU1 IFNAR1 IGF2BP2 IKBKG IL11 IL12B IL16 IL1RAPL2 IL23A IL2RB IL3 IL33 IL6R ISG15 ITGA2 ITGB3 JAZF1 JUNB KCNE2 KCNT1 KIAA0319L KIT KL KLRK1 KRT18 LAMP1 LANCL1 LBR LCAT LGALS1 LIN28B LPA LPL LYRM4 MAP3K1 MAP3K11 MAPK12 MAPK13 MAPK7 MAPK8IP1 MAPKAPK5 MCU MDH1 MDH2 MECOM MGMT MICB MKI67 MLYCD MMD MMP14 MMP7 MMP8 MRAP MRPS34 MSN MSR1 MT-CO3 MTA1 MTTP MUC1 MUC5AC MUTYH MYD88 MYLK NCAM1 NCF4 NDUFA1 NDUFA13 NDUFS6 NDUFS7 NEDD8 NEFL NEK1 NES NFU1 NOD2 NOSIP NOSTRIN NQO2 NR1H2 NR2C2 NTF4 ODC1 OSM OTC OXTR PDE4A PDGFB PDGFRB PDIA3 PDK1 PDLIM4 PEPD PEX5 PF4 PFKM PGAM5 PGK1 PHYH PIGA PIK3C3 PIK3R2 PKD1 PKP2 PLCB1 PLD1 PML PNKP POU5F1 PPARD PPIG PPOX PPP3CA PPP5C PRDM10 PRKCG PRKCZ PRPH PSIP1 PTGIS PTPA PTPN3 PTPRC PTX3 PYCR1 PYCR2 PYGM RAD51 RAG2 RARA RBP4 RCAN1 RETN RNASE3 ROCK1 RORA RPA1 RPTOR RRM2B RTN4 RUNX2 RYR3 SCARA3 SCARB1 SCGB1A1 SCN4B SCP2 SDC1 SELENOK SELENOP SELENOT SELL SENP3 SERPINF1 SERPINH1 SET SFTPB SFTPD SFXN4 SIAH1 SIRT6 SLC11A2 SLC19A3 SLC25A1 SLC25A27 SLC2A4 SLC40A1 SLC4A1 SLC7A1 SLC7A11 SLC8A1 SMAD2 SMPD1 SNCB SOCS1 SORCS2 SORD SORL1 SOX2 SPARC SREBF1 STIP1 SULT1A3 SUMO1 TACO1 TACR1 TALDO1 TARS2 TAT TCF7L2 TEK TFEB TIMP2 TLR5 TLR6 TLR7 TLR8 TMEM161A TNFRSF10A TNFRSF10B TNFRSF11B TNFSF11 TNFSF4 TNIP1 TOP1 TP53INP1 TPI1 TPK1 TPPP3 TRAF2 TRPV4 TTPA TYRP1 UBC UBE2D2 UBQLN1 UBQLN2 UBQLN4 UCN UCN2 UNC13A UNG UTRN VAPB VASP VCL VDR VEGFC VIPR1 VKORC1L1 VNN1 VPS13C VTN WRN XRCC5 XRCC6 YAP1 YBX1 ZC3H12A ZFAND1

Column: DataSheet_1.docx-0-Gene_Symbol_1
Caption: genes with the relevance score ≥ 7 were downloaded from the GeneCards database(https://www.genecards.org) ( **Supplementary Table 1**)  Click here for additional data file
Genes (454): A2M ABCB1 ABCC1 ACE2 ACOX2 ACSL4 ACTA1 ACTB ACTN2 ADA ADAM17 ADAMTS13 ADCY10 ADH1C ADM ADORA2A ADPRS AHSP AIF1 AKR1A1 AKT2 ALAD ALDH1A1 ALDH3A1 ALDH9A1 ALOX12 ALOX5 AMPD1 ANG ANGPT1 ANGPT2 ANK2 ANXA2 AOX1 APAF1 APOB AR ARG2 ATF2 ATF3 ATP13A2 ATXN3 BACE1 BAD BAG3 BAK1 BCHE BCL2L11 BECN1 BIRC5 BMP2 BRCA1 BRF2 BTD C4A C4B CACNB4 CALB1 CALM2 CALM3 CAMP CARS2 CASP2 CASP7 CBS CCL3 CCL4 CCN2 CCNA2 CCR6 CCS CD4 CD44 CD79A CD80 CDC42 CDH1 CDK1 CDK4 CDKN1B CEBPB CFH CFLAR CFTR CHCHD10 CHKA CHUK CLEC4A CNTF COA8 COL2A1 COQ2 COX6B1 CPOX CR2 CREBBP CRHR1 CRYAA CSF2 CSF3 CSK CST3 CTSB CTSD CXCL1 CXCL10 CXCL12 CXCL9 CXCR3 CXCR4 CYC1 CYP27A1 CYP2A6 CYP2B6 DAO DAPK1 DCTN1 DDAH2 DES DHCR24 DLG4 DLST DMD DNAH8 DNAJB1 DNASE1 DNMT1 DRD1 DRD3 DRD4 DRD5 DSPP DYNLL1 E2F1 ECE1 EDNRA EIF2AK1 EIF2AK2 EIF2B3 EIF2B4 EIF4E EIF4EBP1 EIF4G1 ELK1 ELN ENO1 ENO2 EP300 EPAS1 EPHA3 EPHX1 EPRS1 EPX ERBB2 ERBB4 ERCC6 F5 F8 FCGR2A FCGR2B FCGR3B FDXR FGF1 FGFR1 FKBP5 FKRP FLT1 FMO1 FOXM1 FOXP3 G3BP1 GAD1 GAP43 GCLM GFM2 GHRL GJA1 GLE1 GLO1 GLS2 GLUD1 GLUD2 GNAS GP1BA GRB2 GRIA1 GRIN2B GRM5 GRN GSS GSTA2 GSTA4 GSTO2 GYG1 H2AC18 H2AX HBA1 HCRT HDAC1 HGF HLA-B HMGCL HMGCR HNF4A HNRNPA1 HSD17B10 HSP90AB1 HSPA1B HSPA9 HSPB2 HTR2C HTR3A IAPP IDH2 IDO1 IFNA1 IFNB1 IGF1R IGF2 IGF2BP1 IGF2R IKBKB IL15 IL2RA IL5 INSR IRAK1 IREB2 IRF1 IRF5 IRS1 ISCU ITGAL ITGB1 ITGB2 ITIH4 ITPR1 JAK1 KCNE1 KCNJ2 KCNJ5 KCNMA1 KCNQ1 KIF1B KLF2 KLF4 KRT8 LAMP2 LCK LCN2 LGALS3 LONP1 LPO LRPPRC LTA LTF LYN MAP2 MAP2K6 MAP2K7 MAP3K7 MAPK11 MAPKAPK3 MATR3 MBL2 MBP MCL1 MFN2 MIF MME MMP13 MMP3 MRPL44 MRPS14 MRPS16 MRPS22 MSH2 MSRB3 MT-ND3 MT-ND4 MT-ND6 MT3 MTFMT MTHFR MTR MTRFR MYH6 MYO9A NAGS NAMPT NAT2 NDRG1 NDUFA10 NDUFA6 NDUFA9 NDUFB9 NDUFS1 NDUFS2 NDUFS8 NEFH NEIL1 NFE2L1 NGFR NLRP1 NLRP3 NME1 NOL3 NR1H4 NRAS NRF1 NRG1 NTF3 NTHL1 NTRK1 NTRK2 NTS OPA1 OPRD1 OPTN OSGIN2 OXA1L OXR1 OXT PAH PCNA PDCD1 PDGFRL PDIA2 PDYN PECAM1 PENK PEX11B PEX12 PFN1 PIK3C2A PIK3CB PIK3R1 PKLR PKM PLA2G2A PLA2G4A PLAT PLAUR PLCG1 PLG POR PPIA PPP1R15A PRKAB1 PRKCA PRKD2 PRKG1 PSEN2 PTPN1 PTPN22 PTS PVALB PXN QDPR RAB5A RAF1 RB1 RELA REST RHOD RNF112 RPS6KA5 RPS6KB1 RXRA S100A8 S100A9 S100B SCN2A SCN4A SCO1 SCO2 SDHAF2 SERPINA1 SERPINA3 SESN1 SETD2 SETX SGK1 SIGMAR1 SIL1 SIRT3 SLC17A5 SLC18A2 SLC1A1 SLC1A2 SLC25A13 SLC25A3 SLC6A2 SLPI SMAD4 SMARCA4 SNCAIP SNTA1 SOCS3 SPR SRF SRXN1 STAT4 STK11 STK24 STK25 STK39 STK4 STUB1 SUMO2 SYK SYP TAF15 TBK1 TBP TFAM TGFA TGFB2 TGFB3 TGFBR1 TGFBR2 TGM2 THBS1 TIA1 TJP1 TLR3 TLR9 TNFAIP3 TNFRSF1B TNFSF10 TOR1A TP73 TPM1 TPT1 TRAP1 TRIM21 TRPA1 TRPV1 TSC1 TSFM TTR TUBA1B TYK2 TYMP UBE2L3 UCHL1 UCP1 UCP3 VARS2 VHL VIM VIP XIAP XRCC1

Column: DataSheet_1.docx-0-Gene_Symbol_2
Caption: genes with the relevance score ≥ 7 were downloaded from the GeneCards database(https://www.genecards.org) ( **Supplementary Table 1**)  Click here for additional data file
Genes (436): AARS2 ABCD1 ABL1 ACAD9 ACADL ACADM ACADS ACADVL ACE ACHE ACO1 ACOX1 ACP1 ADCYAP1 ADH5 ADIPOQ ADRB2 AGER AGT AGTR1 AIFM1 AKR1B1 AKT1 ALB ALDH2 ANXA5 AOC3 APEX1 APOA1 APOE APOH APP ARG1 ASS1 ATF4 ATF6 ATM ATP2A2 ATP5F1A ATXN2 BAX BCL2 BCL2L1 BDNF BLVRB BMP6 C1QBP C9orf72 CACNA1C CACNA1S CALCA CALM1 CALR CASP1 CASP3 CASP8 CASP9 CASQ2 CAT CAV1 CAV3 CCL2 CCL5 CCND1 CD36 CD40 CDK2 CDK5 CDKN1A CDKN2A CDKN3 CHAT CHKB CLU CNR1 COMT COX5A CP CPT1A CPT1B CPT2 CRAT CREB1 CRH CRP CRYAB CS CSF1 CTLA4 CTNNB1 CXCL8 CYB5R3 CYBA CYBB CYCS CYGB CYP11B2 CYP1A1 CYP1A2 CYP1B1 CYP2C19 CYP2C9 CYP2D6 CYP2E1 CYP3A4 DBH DDIT3 DLD DNM1L DRD2 DUSP1 ECHS1 EDN1 EEF1A1 EGF EGFR EGR1 EHHADH EIF2AK3 EIF2S1 ELAC2 ELANE ENG EPO ERN1 ESR1 ETFA ETFB ETFDH ETS1 F2 F3 FARS2 FAS FASLG FGF2 FMO3 FN1 FOS FOXO1 FOXO3 FUS FXN G6PD GAPDH GBA1 GCDH GCH1 GCLC GDNF GFAP GFM1 GGT1 GLRX GLRX2 GLUL GPT GPX1 GPX2 GPX3 GPX4 GPX7 GSK3B GSR GSTA1 GSTM1 GSTM2 GSTM3 GSTO1 GSTP1 GSTT1 GTPBP3 H6PD HADH HADHA HADHB HBB HBG2 HFE HIF1A HLA-DRA HLA-DRB1 HMGB1 HMOX1 HMOX2 HP HRAS HSD17B4 HSF1 HSP90AA1 HSP90B1 HSPA1A HSPA4 HSPA5 HSPA8 HSPB1 HSPD1 HTR1A HTR2A HTRA2 HTT ICAM1 IDH1 IFNG IGF1 IL10 IL13 IL17A IL18 IL1A IL1B IL1R1 IL1RN IL2 IL4 IL6 INS ITGAM JAK2 JUN KCNH2 KDR KEAP1 KNG1 KRAS KRIT1 LDLR LEP LMNA LOX LRRK2 MAOA MAOB MAP2K1 MAP2K3 MAP2K4 MAP3K5 MAPK1 MAPK10 MAPK14 MAPK3 MAPK8 MAPK9 MAPKAPK2 MAPT MB MDM2 MECP2 MET MGST1 MMP1 MMP2 MMP9 MPO MSRA MSRB1 MSRB2 MT-ATP6 MT-CO1 MT-CO2 MT-CYB MT-ND1 MT-ND2 MT-ND5 MTO1 MTOR MYC MYH7 NCF1 NCF2 NDUFA12 NDUFAF2 NDUFB8 NDUFS3 NDUFS4 NDUFV1 NDUFV2 NFE2L2 NFKB1 NFKBIA NGB NGF NOS1 NOS1AP NOS2 NOS3 NOTCH1 NOX1 NOX4 NPM1 NPPA NPPB NPY NQO1 NR3C1 NR3C2 NR4A2 NUDT1 OGDH OGG1 OLR1 OPRM1 OSER1 OSGIN1 OXSR1 P4HB PARK7 PARP1 PC PDE5A PDHA1 PGD PIK3CA PIK3CG PINK1 PLA2G6 PLA2G7 PLAU PNPT1 POLG POMC PON1 PON2 PON3 PPARA PPARG PPARGC1A PPIF PRDX1 PRDX2 PRDX3 PRDX4 PRDX5 PRDX6 PRKAA1 PRKAA2 PRKCB PRKCD PRKD1 PRKN PRL PRNP PRODH PSEN1 PTEN PTGS1 PTGS2 PTK2 PTK2B PTPN11 RAC1 RAC2 REN RHOA RPS27A RYR1 RYR2 SCN5A SDHA SDHAF1 SDHB SDHC SDHD SELE SELENON SELP SERPINE1 SESN2 SGCB SHC1 SIRT1 SIRT2 SLC18A3 SLC1A3 SLC22A5 SLC25A20 SLC25A4 SLC2A1 SLC5A7 SLC6A3 SLC6A4 SMAD3 SNAP25 SNCA SOD1 SOD2 SOD3 SP1 SPP1 SQSTM1 SRC SST STAT1 STAT3 SUOX TAC1 TARDBP TECRL TERT TF TFRC TGFB1 TH THBD TIMP1 TLR2 TLR4 TNF TNFRSF1A TP53 TPH1 TPO TRDN TREM2 TREX1 TRMT10C TRPM2 TSC2 TSPO TTN TUFM TXN TXN2 TXNIP TXNRD1 TXNRD2 TYR UCP2 UGT1A1 VCAM1 VCP VDAC1 VEGFA VWF XBP1 XDH

Column: DataSheet_1.docx-1-Gene_Symbol
Caption: genes with the relevance score ≥ 7 were downloaded from the GeneCards database(https://www.genecards.org) ( **Supplementary Table 1**)  Click here for additional data file
Genes (10): CD276 CD40LG HLA-DQB1 HLA-DRB5 KIR2DL4 MELTF TDO2 TNFSF14 TNFSF15 TNFSF18

Column: DataSheet_1.docx-1-Gene_Symbol_1
Caption: genes with the relevance score ≥ 7 were downloaded from the GeneCards database(https://www.genecards.org) ( **Supplementary Table 1**)  Click here for additional data file
Genes (10): BTLA CD27 CD28 CD47 CD48 CD96 HLA-A SIRPA TNFRSF9 TNFSF4

Column: DataSheet_1.docx-1-Gene_Symbol_2
Caption: genes with the relevance score ≥ 7 were downloaded from the GeneCards database(https://www.genecards.org) ( **Supplementary Table 1**)  Click here for additional data file
Genes (10): BTN2A1 BTN2A2 CD244 HLA-C HLA-DOA HLA-DPA1 HLA-DRB1 PVR TNFRSF18 TNFSF9

Column: DataSheet_1.docx-1-Gene_Symbol_3
Caption: genes with the relevance score ≥ 7 were downloaded from the GeneCards database(https://www.genecards.org) ( **Supplementary Table 1**)  Click here for additional data file
Genes (10): BTNL9 CD160 CD200R1 CD70 HLA-DMA HLA-DMB HLA-DOB HLA-DPB1 HLA-DRA IDO2

Column: DataSheet_1.docx-2-Gene_Symbol
Caption: genes with the relevance score ≥ 7 were downloaded from the GeneCards database(https://www.genecards.org) ( **Supplementary Table 1**)  Click here for additional data file
Genes (10): ATF6B BATF CRLF2 CXCL12 FOSB IFNL2 IL12B IL1RN LTBR NFYB

Column: DataSheet_1.docx-2-Gene_Symbol_1
Caption: genes with the relevance score ≥ 7 were downloaded from the GeneCards database(https://www.genecards.org) ( **Supplementary Table 1**)  Click here for additional data file
Genes (10): AHCY AKR1C4 CDK1 CDK2 CYP27A1 DBI DUSP29 GPD1 GPN3 MS4A3

Column: DataSheet_1.docx-2-Gene_Symbol_2
Caption: genes with the relevance score ≥ 7 were downloaded from the GeneCards database(https://www.genecards.org) ( **Supplementary Table 1**)  Click here for additional data file
Genes (10): CALML3 CLIC1 DCLRE1B HOMER1 ITM2A LIG3 MRPL51 RAN SLC10A7 ZNF830
